Paper: PMC9019989
Gene lists read by software from the paper's tables and supplementary files (Rummagene). Names were converted to human gene symbols, whatever the organism studied; row order is not kept.

Column: 12872_2022_2614_MOESM1_ESM.docx-0-Gene
Caption: to the manufacturer’s instructions. The RNA concentration and purity were evaluated spectrophotometrically using Nanodrop ND-**1**  Additional file 1. RT-qPCR analysis and ranking of CRGs
Genes (17): ACTB B2M GAPDH GUSB HMBS HPRT1 IPO8 MYH6 MYH7 PGK1 POLR2A PPIA RPLP0 TBP TFRC UBC YWHAZ

Column: 12872_2022_2614_MOESM1_ESM.docx-2-Gene; 12872_2022_2614_MOESM1_ESM.docx-3-Gene; 12872_2022_2614_MOESM1_ESM.docx-6-Gene; 12872_2022_2614_MOESM1_ESM.docx-7-Gene
Caption: to the manufacturer’s instructions. The RNA concentration and purity were evaluated spectrophotometrically using Nanodrop ND-**1**  Additional file 1. RT-qPCR analysis and ranking of CRGs
Genes (15): ACTB B2M GAPDH GUSB HMBS HPRT1 IPO8 PGK1 POLR2A PPIA RPLP0 TBP TFRC UBC YWHAZ

Column: 12872_2022_2614_MOESM1_ESM.docx-5-Gene; 12872_2022_Article_2614.nxml--Distribution_of_diseased_samples
Caption: to the manufacturer’s instructions. The RNA concentration and purity were evaluated spectrophotometrically using Nanodrop ND-**1**  Additional file 1. RT-qPCR analysis and ranking of CRGs
Genes (10): GAPDH GUSB HMBS HPRT1 IPO8 PGK1 POLR2A PPIA TFRC UBC

Column: 12872_2022_Article_2614.nxml--Gene
Caption: top of the list and UBC (originally scored fourth) at the third position (Table **3**)  Final rankings of the candidate reference genesIPO8POLR2AGAPDHHPRT1UBCPGK1PPIAGUSBHMBSTRFC-
Genes (14): ACTB B2M GAPDH GUSB HMBS HPRT1 IPO8 PGK1 POLR2A PPIA RPLP0 TBP UBC YWHAZ

Column: 12872_2022_Article_2614.nxml--Unnamed_2
Caption: top of the list and UBC (originally scored fourth) at the third position (Table **3**)  Final rankings of the candidate reference genesIPO8POLR2AGAPDHHPRT1UBCPGK1PPIAGUSBHMBSTRFC-
Genes (10): GAPDH GUSB HMBS HPRT1 IPO8 PGK1 POLR2A PPIA TBP UBC

Column: 12872_2022_Article_2614.nxml--Unnamed_3
Caption: top of the list and UBC (originally scored fourth) at the third position (Table **3**)  Final rankings of the candidate reference genesIPO8POLR2AGAPDHHPRT1UBCPGK1PPIAGUSBHMBSTRFC-
Genes (9): GAPDH GUSB HMBS HPRT1 IPO8 PGK1 POLR2A PPIA UBC
